Gene lists read by software from the paper's tables and supplementary files (Rummagene). Names were converted to human gene symbols, whatever the organism studied; row order is not kept.

Genes (8): FLI1, TIMP3, ABCB1, ALOX5AP, MFNG, ARHGAP30, RTKN, TNFRSF1B
Column: ECAM2022-5926609.nxml--Gene
Caption: targeted therapy sensitivity prediction and some were related to PPI findings as shown in **Table 3**  NSCLC drug sensitivity-related genes and their key components, target molecular docking informationABCB1MFNGFLI1ALOX5APARHGAP30RTKNTIMP3TNFRSF1B

Paper: PMC9586741
